Paper: PMC5817229
Source: Rummagene, which extracts columns of genes from supplementary tables. Genes are given as human symbols even where the study used another organism, and not in the table's order.

Column: jmm-66-651.nxml--Gene_symbol
Caption: receptor accessory protein, TNFAIP6 (tumour necrosis factor alpha-induced protein 6) and TGM1 (transglutimase 1) (**Table 1**)  Top 50 differentially expressed porcine genes with the highest fold-change in response to the S. Typhimurium vaccine strain BBS 866 (2 days post-vaccination/0 days post-vaccination)HCRTR1PDL1IL22RA2TMEM26CHREBPPCD1BC4orf19TGM3CXCL10IL1RAPMREGDNTTMARCOSNORA27IL20RBP2RY14KCNJ15ETV7CLEC1ACCL8MICALL2TGM1ANKRD22ZGLP1HAVCR2C1QCCOL4A4C1QATEAD3FAM26FMYBPC1BCL2L15STXBP1LOC733603CASP12ISG20TCN1CSF1PADI3SNORA19IDO1DYSFTNFAIP6
Genes (39): TNFAIP6, TGM1, CALHM6, IL20RB, MYBPC1, MICALL2, P2RY14, PADI3, CASP12, HAVCR2, KCNJ15, MLXIPL, CCL8, TMEM26, CXCL10, COL4A4, ETV7, PGCKA1, STXBP1, ZGLP1, C1QC, HCRTR1, CD274, MARCO, ANKRD22, CSF1, MREG, CLEC1A, DYSF, C1QA, IL1RAP, ISG20, IL22RA2, BCL2L15, TEAD3, TGM3, DNTT, TCN1, IDO1
